Source: Rummagene, which extracts columns of genes from supplementary tables. Genes are given as human symbols even where the study used another organism, and not in the table's order.

Genes (138): ACE, ACTR2, ACTR3, ADAM17, ADAM19, ADAM23, ADAMTS1, ADAMTS2, ADAMTS9, AOPEP, ARPC1B, ARPC2, ARPC3, ARPC4, ARPC5, ATM, BAIAP2, BMP10, BMP2, BMP3, BMP4, BMP6, BRCC3, CHMP1A, COPS5, CXCR4, DPYSL5, ECE2, ECEL1, EFNA2, EFNA5, EFNB3, EIF4E, ENPEP, EPHA1, EPHB6, FES, FZD3, FZD9, GDF7, GLI1, GLI2, GNA13, GNA15, GNAI1, GNAO1, GNAZ, GNG10, GNG13, GNG7, HHIP, ITGA4, ITGA5, KEL, MAG, MAP2K1, MAPK3, MET, MKNK1, MMP13, MMP8, MMP9, MRAS, MYL1, MYL11, MYL12B, MYL4, MYL6, MYL9, NFATC2, NGF, NGFR, NTF3, NTN1, NTRK2, NTRK3, OPN1SW, PAK1, PDGFD, PFN1, PIK3C2G, PIK3CB, PIK3CD, PIK3R1, PIK3R5, PLCB2, PLCD3, PLCG2, PLCL1, PLCL2, PLXNB2, PLXNB3, PRKAR2A, PRKCA, PRKCB, PRKCG, PRKCH, PRKCQ, PRKD1, PSMD14, PTCH1, RAC2, RACK1, RAP1B, RASSF5, RHOD, RND1, ROBO2, RTN4R, SDCBP, SEMA3B, SEMA3D, SEMA4A, SEMA4C, SEMA4D, SEMA4G, SEMA5A, SEMA6C, SHANK2, SHH, SLIT3, SRGAP2, TUBA1A, TUBA4A, TUBA8, TUBB2B, TUBB3, TUBB4A, TUBB4B, TUBB6, TUBG1, UNC5A, VASP, WAS, WNT11, WNT16, WNT2B, WNT6
Column: pone.0143491.s015.xlsx-genes-2000-2015_QIAGEN_All_rights_reserved
Caption: axonal guidance signaling pathway at 1, 4, 7, and 14 days post injury, respectively (**S8 Table**)  List of differentially expressed genes in the axonal guidance signaling pathway at 1, 4, 7, and 14 days post sciatic nerve crush.(XLSX)  Click here for additional data file

Genes (135): ACE, ACTR2, ACTR3, ADAM17, ADAM19, ADAMTS2, ADAMTS4, ADAMTS7, ADAMTS9, AOPEP, ARPC1B, ARPC2, ARPC3, ARPC4, ARPC5, ATM, BAIAP2, BDNF, BMP10, BMP3, BMP4, BMP5, BMP6, BRCC3, CDK5, CHMP1A, COPS5, CXCR4, DPYSL5, EFNA2, EFNA5, EFNB3, EPHB1, EPHB6, FARP2, FES, FZD4, GDF7, GIT1, GNA13, GNA15, GNAI1, GNAO1, GNAZ, GNB3, GNB4, GNG11, GNG2, GNG7, ITGA4, KEL, LRRC4C, MAG, MAPK3, MET, MMP11, MMP7, MMP8, MMP9, MRAS, MYL1, MYL11, MYL12B, MYL6, MYL9, NGEF, NGF, NGFR, NRP1, NTN1, NTRK1, NTRK2, NTRK3, OPN1SW, PAK1, PDGFD, PFN4, PIK3CB, PIK3CD, PIK3R1, PIK3R5, PLCB1, PLCB2, PLCD1, PLCD3, PLCD4, PLCG2, PLCL1, PLCL2, PLXNB2, PRKCA, PRKCB, PRKCD, PRKCH, PRKCQ, PRKD1, PSMD14, RAC2, RACK1, RASSF5, RHOD, ROBO3, RTN4R, SDCBP, SEMA3B, SEMA3D, SEMA3E, SEMA4A, SEMA4C, SEMA4D, SEMA4G, SEMA5A, SEMA6B, SEMA6C, SEMA6D, SHANK2, SHH, SLIT1, SLIT2, SLIT3, SRGAP2, TUBA1A, TUBA4A, TUBA8, TUBB2B, TUBB4A, TUBB6, TUBG1, UNC5A, VASP, WAS, WNT11, WNT2B, WNT6, WNT9B
Column: pone.0143491.s015.xlsx-genes-2000-2015_QIAGEN_All_rights_reserved_1

Genes (105): ACE, ACTR3, ADAM11, ADAM17, ADAM19, ADAM23, ADAMTS4, ADAMTS7, AOPEP, ARPC1B, ATM, BAIAP2, BDNF, BMP10, BMP4, BMP6, CXCR4, ECEL1, EFNA2, EFNA4, EFNA5, EPHA1, EPHB1, EPHB2, EPHB3, EPHB6, FARP2, FES, FZD8, FZD9, GNA15, GNAO1, GNAZ, GNB3, GNG11, GNG7, ITGA4, MAPK3, MET, MMP11, MMP13, MMP2, MMP7, MMP8, MMP9, MRAS, MYL1, MYL11, MYL9, NCK2, NGEF, NGF, NGFR, NRP1, NTF3, NTN3, NTNG1, NTRK2, OPN1SW, PAK1, PAPPA, PIK3CB, PIK3CD, PIK3R1, PIK3R5, PLCB1, PLCB2, PLCD1, PLCD4, PLCG2, PLCL2, PLXNB3, PRKCA, PRKCQ, PRKD1, RAC2, RASSF5, RHOD, ROBO3, RTN4R, SDCBP, SEMA3E, SEMA4A, SEMA4C, SEMA4D, SEMA4G, SEMA5A, SEMA6B, SEMA6C, SHANK2, SHH, SLIT3, SRGAP1, SRGAP2, TUBA1A, TUBA1C, TUBA4A, TUBA8, TUBB2B, TUBB4A, UNC5A, WAS, WNT10A, WNT5B, WNT9B
Column: pone.0143491.s015.xlsx-genes-2000-2015_QIAGEN_All_rights_reserved_2

Genes (80): ACTR3, ADAM11, ADAM17, ADAM19, AOPEP, ARPC1B, ATM, BDNF, BMP10, BMP6, BMP7, CXCR4, DPYSL5, EPHA4, EPHB1, EPHB2, EPHB3, FARP2, FES, FZD9, GNA15, GNAO1, GNG11, GNG7, ITGA4, MAPK3, MET, MMP11, MMP2, MMP7, MMP8, MMP9, MRAS, MYL11, MYL9, NGF, NGFR, NRP1, NTF3, NTN3, NTNG1, NTRK1, NTRK2, PAK3, PAK6, PGF, PIK3CB, PIK3CD, PIK3R5, PLCB2, PLCD1, PLCG2, PLCL2, PRKCA, PRKCQ, PRKD1, RAC2, RASSF5, RHOD, ROBO3, RTN4R, SDCBP, SEMA3E, SEMA4A, SEMA4C, SEMA4D, SEMA4G, SEMA5A, SEMA6B, SEMA6C, SHANK2, TUBA1A, TUBA1C, TUBA4A, TUBB2B, TUBB4A, WAS, WNT10A, WNT5B, WNT9B
Column: pone.0143491.s015.xlsx-genes-2000-2015_QIAGEN_All_rights_reserved_3

Genes (34): CASP1, CCL2, CD40, CD83, CD86, CIITA, CXCL3, FCGR2B, ICAM1, IL10, IL18, IL1B, IL6, JAK2, LAT2, MAPK3, MYD88, NLRP10, NLRP3, NLRP6, NOD2, PLCG2, TLR1, TLR10, TLR2, TLR3, TLR4, TLR6, TLR7, TLR8, TLR9, TNF, TREM1, TYROBP
Column: pone.0143491.s013.xlsx-genes-2000-2014_QIAGEN_All_rights_reserved
Caption: Among all differentially expressed genes involved in TREM1 signaling, as listed in **S6 Table**  List of differentially expressed genes in the TREM1 signaling pathway at 1, 4, 7, and 14 days post sciatic nerve crush.(XLSX)  Click here for additional data file

Genes (29): CASP1, CCL2, CD40, CD83, CD86, FCGR2B, ICAM1, IL10, IL18, IL1B, JAK2, LAT2, MAPK3, NLRP10, NLRP3, NLRP6, NOD2, PLCG2, TLR1, TLR10, TLR2, TLR3, TLR4, TLR6, TLR8, TLR9, TNF, TREM1, TYROBP
Column: pone.0143491.s013.xlsx-genes-2000-2014_QIAGEN_All_rights_reserved_1

Genes (48): ABCA1, ABCG1, ABCG4, ACACA, AGT, APOA2, APOC4, APOE, C3, CCL2, CD14, CYP51A1, FASN, HMGCR, IL18, IL1A, IL1B, IL1R1, IL1R2, IL1RAP, IL1RN, IL33, IL33R, IL36B, IL36R, IL36RN, IL6, ITIH4, LCAT, LPL, LY96, LYZ, MMP9, MSR1, NFKB1, NGFR, NOS2, NR1H4, RXRG, S100A8, SCD, SERPINF1, SERPINF2, TLR4, TNF, TNFRSF1B, UGT1A3, VTN
Column: pone.0143491.s014.xlsx-genes-2000-2014_QIAGEN_All_rights_reserved
Caption: lots of genes that belong to the LXR/RXR activation canonical pathway were differentially expressed (**S7 Table**)  List of differentially expressed genes in the LXR/RXR activation pathway at 1, 4, 7, and 14 days post sciatic nerve crush.(XLSX)  Click here for additional data file

Genes (51): ABCA1, ABCG1, ABCG4, ACACA, AGT, APOA5, APOC4, APOE, ARG2, C3, CCL2, CD14, CYP51A1, FASN, FDFT1, HMGCR, IL18, IL1A, IL1B, IL1R1, IL1RAP, IL1RN, IL33R, IL36B, IL36R, IL6, ITIH4, LBP, LCAT, LDLR, LPL, LY96, LYZ, MLXIPL, MMP9, MSR1, NGFR, PLTP, PON1, PON3, RBP4, S100A8, SCD, SERPINF1, TLR3, TLR4, TNF, TNFRSF11B, TNFRSF1B, UGT1A3, VTN
Column: pone.0143491.s014.xlsx-genes-2000-2014_QIAGEN_All_rights_reserved_1

Genes (45): ABCA1, ABCG1, ABCG4, AGT, APOA2, APOA5, APOC4, APOD, APOE, ARG2, C3, CCL2, CD14, CYP51A1, FASN, FDFT1, HMGCR, IL18, IL1A, IL1B, IL1R1, IL1RAPL1, IL1RAPL2, IL1RN, IL33R, IL36R, IL6, IRF3, LCAT, LY96, LYZ, MLXIPL, MMP9, MSR1, MYLIP, NGFR, NOS2, PLTP, PON1, RBP4, S100A8, SCD, TNF, TNFRSF1B, UGT1A3
Column: pone.0143491.s014.xlsx-genes-2000-2014_QIAGEN_All_rights_reserved_2

Genes (44): ABCA1, ABCG1, ABCG4, AGT, ALB, APOA4, APOB, APOC4, APOE, C3, CCL2, CD14, CYP51A1, FASN, FDFT1, HMGCR, IL18, IL1A, IL1B, IL1R1, IL1RAPL1, IL1RN, IL36B, IL36R, LCAT, LY96, LYZ, MLXIPL, MMP9, MSR1, MYLIP, NGFR, NOS2, PLTP, PON1, S100A8, SCD, SERPINA1, SREBF1, TLR3, TLR4, TNF, TNFRSF1B, UGT1A3
Column: pone.0143491.s014.xlsx-genes-2000-2014_QIAGEN_All_rights_reserved_3

Genes (40): A2M, AGT, APOA2, C1S, C2, C3, C4BPA, CP, FN1, FOS, HMOX1, HP, IKBKE, IL18, IL1A, IL1B, IL1R1, IL1RN, IL6, JAK2, MAP3K1, MAP3K14, MAPK11, MAPK13, MAPK3, MRAS, NFKBIE, NGFR, OSM, OSMR, PIK3CB, PIK3CD, PIK3R1, RBP4, SOCS2, SOCS3, SOCS5, TCF4, TNF, TNFRSF1B
Column: pone.0143491.s012.xlsx-genes-2000-2015_QIAGEN_All_rights_reserved
Caption: IL-1, IL-6, OSM, etc. A full list of differentially expressed gene is shown in **S5 Table**  List of differentially expressed genes in the acute phase response signaling pathway at 1, 4, 7, and 14 days post sciatic nerve crush.(XLSX)  Click here for additional data file

Genes (51): A2M, AGT, C2, C3, C4BPA, CFB, FN1, FOS, HMOX1, HP, IKBKE, IL18, IL1A, IL1B, IL1R1, IL1RAP, IL1RN, IL36B, IL6, ITIH4, JAK2, LBP, MAP2K4, MAP3K14, MAPK11, MAPK13, MAPK3, MRAS, MYD88, NFKBIE, NGFR, OSM, OSMR, PIK3CB, PIK3CD, PIK3R1, RBP1, RBP2, RBP4, RBP7, RIPK1, SERPINE1, SERPINF1, SOCS3, SOCS5, TCF4, TNF, TNFRSF11B, TNFRSF1B, TRADD, TRAF2
Column: pone.0143491.s012.xlsx-genes-2000-2015_QIAGEN_All_rights_reserved_1

Genes (38): AGT, ALB, C1S, C2, C3, C4BPA, CFB, CP, FOS, HMOX1, HP, IKBKE, IL18, IL1A, IL1B, IL1R1, IL1RN, IL36B, JAK2, MAP3K1, MAP3K14, MAPK11, MAPK13, MAPK3, MRAS, NFKBIE, NGFR, OSM, OSMR, PIK3CB, PIK3CD, SERPINA1, SERPINA3, SOCS1, SOCS3, SOCS5, TNF, TNFRSF1B
Column: pone.0143491.s012.xlsx-genes-2000-2015_QIAGEN_All_rights_reserved_2

Paper: PMC4668002
